Paper: PMC6829035
Source: Rummagene, which extracts columns of genes from supplementary tables. Genes are given as human symbols even where the study used another organism, and not in the table's order.

Column: v1.xml-Table_3-Unnamed_3
Genes (11): CBS DNMT3B DUT EHMT1 MAT2B MTHFR PRDM2 RRM1 SLC19A1 TCN2 TYMS
